Paper: PMC6925201
Gene lists read by software from the paper's tables and supplementary files (Rummagene). Names were converted to human gene symbols, whatever the organism studied; row order is not kept.

Column: 41598_2019_Article_55985.nxml--Gene
Caption: U-**1**  Primers used for real-time quantitative PCRCPT1-ACPT1-cFASNGPAT2DGAT2DGAT1SREBPPLIN2PLIN318S
Genes (6): PLIN2, FASN, DGAT1, PLIN3, DGAT2, GPAT2
